Gene lists read by software from the paper's tables and supplementary files (Rummagene). Names were converted to human gene symbols, whatever the organism studied; row order is not kept.

Genes (20): CCL3, CD209, CD8A, CFB, GATA3, IL10, IL12B, IL12RB1, IL1R1, IL23R, IL5, LBP, NFKB1, NOD1, RAG1, SLC11A1, TICAM1, TLR3, TLR4, TLR5
Column: pone.0258975.s014.xlsx-Sheet1-Unnamed_2
Caption: remained. FST outlier analyses on these 2,277 SNPs produced a sub-dataset containing 107 SNPs (**S5 Table**)  Identified FST outliers before and after disequilibrium pruning among arctic fox populations across North America.Describes (per SNP): location, gene association, and predicted gene function in reference to the dog genome. The program identifying the SNP as an FST outlier is also presented along with an indication of those missense SNP’s with the potential to alter protein function. All BLASTp predicted functions are based upon Canis lupus familiaris unless otherwise specified.(XLSX)  Click here for additional data file

Paper: PMC8555846
